Gene lists read by software from the paper's tables and supplementary files (Rummagene). Names were converted to human gene symbols, whatever the organism studied; row order is not kept.

Genes (13): MMP12, MMP16, MMP3, GBA2, EYA1, ADAMTS10, CIITA, MMP10, ACTB, MMP8, ADAMTS19, ADAMTS20, ADAMTS8
Column: 13062_2026_871_MOESM1_ESM.docx-3-Target_genes

Genes (10): ADAMTS20, MMP12, GBA2, ADAMTS19, ADAMTS10, MMP3, MMP10, MMP8, ADAMTS8, MMP16
Column: 13062_2026_871_MOESM1_ESM.docx-4-Target_genes

Paper: PMC13505096
